Source: Rummagene, which extracts columns of genes from supplementary tables. Genes are given as human symbols even where the study used another organism, and not in the table's order.

Genes (367): AAR2, ABCG1, ABHD16A, ABO, ACAD8, ACLY, ACTR8, ADAM28, ADGRF4, ADK, ADNP, AKAP6, ALDH6A1, ALK, AMPD3, ANKDD1A, ANKRD28, ANXA7, AP4S1, APOO, AQP5, AQP6, ARHGAP15, ARL2BP, ARMC7, ARPC1A, ARPC1B, ARSB, ATG13, ATP5IF1, ATP6V1B1, ATRX, AVPR1B, B2M, B9D1, BCAS3, BET1L, BFSP2, BSN, BTBD7, BTBD8, C19orf18, C22orf31, C5AR1, CACNA2D3, CADM4, CAPN12, CAPNS1, CASC3, CASP6, CCDC62, CCDC91, CD164, CDC42EP2, CDR2L, CEACAM19, CFAP53, CFAP70, CFI, CHCHD4, CHD4, CHRNE, CIITA, CLDN10, CLDN3, CLIP1, CLIP2, CLMN, CLPS, CLPSL1, CLU, CMKLR1, CNGB1, CNST, COL1A1, COLEC10, COLQ, COQ8B, CRIP1, CRIP2, CSGALNACT1, CTCFL, CTSC, CYP2C18, CYP2C9, CYP2E1, CYREN, CYSLTR1, DAG1, DAPL1, DCDC2, DCTN1, DDX51, DEXI, DHRSX, DIAPH1, DLEC1, DMGDH, DZIP1, ECH1, EDF1, EDRF1, EEF1A1, EIF4G3, ELL, ELOVL2, EPHX2, EPN2, ERBB2, ERGIC3, FAM168A, FARSA, FBXO25, FER, FIGN, FLNB, FLT3LG, FOXJ1, FRMD8, FRMPD2, FRYL, GASK1B, GFOD1, GLB1L3, GP1BA, GPLD1, GSR, GTF2I, HAPLN3, HBG2, HCAR1, HDLBP, HECTD1, HERC2, HFM1, HGSNAT, HIC2, HIP1R, HNRNPC, HNRNPL, HOXD11, HOXD9, HPS5, HSP90AB1, HSPA14, IFT56, IGF2, IL17RB, INTS1, ITCH, JPT2, KANK2, KANK4, KDM4B, KIAA0825, KIFC3, KLHDC8A, KLHL2, KMT2C, KREMEN1, KRT81, LAMA5, LETM1, LHFPL5, LMBRD2, LMF1, LMNA, LMOD1, LRRC8D, LRRTM4, LY6E, LY6G5C, MAFF, MAFK, MAPK8IP3, MBD1, MCU, MED15, METTL16, MFAP5, MFGE8, MIA2, MICU1, MMACHC, MMP21, MNT, MRPL48, MRPL58, MTA3, MTHFD1, MTHFD1L, MUC20, MUC4, MYBPC1, MYO6, NCAPH2, NCOA3, NDUFC2, NECTIN2, NEK3, NEK5, NIPAL2, NOTUM, NPBWR2, NPEPPS, NPFFR1, NRDC, NUBP1, NUCLEOLIN, NUDCD3, NUMB, NUMBL, NUP210, OAF, OPTN, OR5AU1, PAPOLA, PARP8, PARPBP, PBXIP1, PCBD2, PDE4A, PDE4DIP, PFN1, PGAP3, PGPEP1, PHACTR3, PHF21A, PHPT1, PI4KA, PIK3AP1, PKD1L1, PLA2G12A, PLAUR, PLLP, PMVK, POLA2, POLR2J2, PPA1, PPIL6, PPL, PPP1R13B, PPP1R1B, PRKCA, PRR12, PSMD3, PYY, R3HDM2, RAB1A, RAB6A, RAB7A, RAD23A, RALY, RANBP17, RAPGEFL1, RARG, RBFOX2, RBKS, RBM33, RBMS3, RBPMS, RDH10, RELL1, RGPD2, RHEX, RHOA, RIBC2, RNF157, RNF40, ROCK1, RPL19, RPL27, RPL28, RPL38, RPN2, RPS24, RSF1, RSL1D1, RUMY1, S1PR5, SAE1, SBF1, SCAF8, SCN4B, SEC16A, SEMA3B, SEMA4D, SENP6, SESN2, SGSM2, SH2D1A, SH2D4A, SHPK, SKP2, SLC13A3, SLC16A5, SLC17A1, SLC17A3, SLC25A42, SLC25A45, SLC29A1, SLC35A1, SLC37A1, SLC4A5, SLC61A1, SLC9A9, SMAD2, SMAD3, SMARCC2, SMC1B, SMG6, SMTNL1, SORCS2, SPG21, SPP1, SRGAP2, SSBP4, SSUH2, STAC3, STARD3, STK3, SUV39H2, SYCP2L, SYTL1, TBC1D24, TCOF1, TCTA, TDRP, THSD4, THSD7B, TIMM10, TLK2, TLX3, TMEM144, TMEM184B, TMEM63A, TMOD2, TMOD3, TMPRSS4, TNFRSF11B, TNIP1, TNS3, TPD52L1, TPTE, TRIM29, TSHZ2, TTYH2, TVP23A, TYW1, UBR4, UBXN8, UGCG, UMOD, USP15, USP43, UTP14C, UTY, VAX2, VPS29, VPS8, WDR62, WDR91, YTHDF2, ZC3HAV1, ZNF274, ZNF544, ZNF606
Column: pcbi.1001138.s010.txt--gene
Caption: dataset harbouring the fusion compared to other ovarian datasets (p-values 0.1, see Table S2, **Table S6**)  Ovarian gene expression table.(0.25 MB TXT)  Click here for additional data file

Genes (16): ARHGAP15, DLEC1, ERBB3, FLNB, FRYL, HGSNAT, HPS5, LMNA, PAPOLA, PMEPA1, PPL, RAB6A, ROCK1, RREB1, TMEM63A, UBR4
Column: pcbi.1001138.s008.txt--gene1
Caption: predictions, with 14 resulting in positive identification of a potentially causative underlying genomic aberration (**Table S4**)  FISH probe selection table.(0.00 MB TXT)  Click here for additional data file

Genes (17): APOO, BCAS3, CMKLR1, CRADD, EPCAM, HIP1R, KDM4B, MTHFD1, NECTIN2, NRDC, RBKS, RPN2, SH2D1A, TFE3, TYW1, USP43, VPS8
Column: pcbi.1001138.s008.txt--gene2

Genes (106): AAMDC, ABCG1, ABL1, ACTG1, ADGRL2, AKAP6, AKAP7, ALK, ALX3, AMPD3, ANKHD1, APBB2, APOO, ARSB, B2M, B4GALT5, BCAS3, CAMK2G, CAPNS1, CCDC158, CLIP2, CLMN, CMKLR1, CNGB1, CPEB1, CRIP3, CTSB, CYB5D2, EIF4G3, EPCAM, EPHB1, ERBB2, ERBB3, ESPN, FAM90A1, FARSA, FBXO25, FCMR, FLNB, GAPDH, GCN1, GNA12, HFM1, HGSNAT, HIP1R, HNF1A, IL16, IST1, ITCH, ITM2B, KANSL1, KCTD2, KIAA0825, LAMC3, LETM1, MIXL1, MRPL48, MT1X, MTHFD1L, MUC5B, MYBPC1, NECTIN2, NIPAL2, NNT, NUMB, NUP214, PCBD2, PIK3C2A, PIK3C2B, PKD1L1, PRR12, PSMD3, RAB6A, RALY, RANBP17, RBBP4, RBKS, RGPD2, RPN2, RPS24, RREB1, S100PBP, SBF1, SH2D1A, SKIDA1, SLC30A9, SLC38A10, SLC44A4, SMARCB1, SMC6, SPAG16, SSUH2, SYPL1, SYTL1, TK2, TLN1, TMEM63A, TMPRSS2, TNS3, UBR4, UMOD, UQCRC1, USP53, WDR72, YEATS2, ZNF365
Column: pcbi.1001138.s012.txt--gene1
Caption: TMPRSS2-ERG fusion in NCI-H660. The resulting dataset contained 60 positive and 61 negative predictions (**Table S8**)  Table of positive and negative controls.(0.10 MB TXT)  Click here for additional data file

Genes (107): ACTB, AFF4, AKR1B1, ALDH6A1, ANKFY1, ARHGAP15, ARHGEF12, ATP11B, BAG6, BCR, BET1L, BSG, CAMK2G, CASC3, CCT3, CD55, CENPF, CMKLR1, CRADD, CTNNA2, CYSTM1, DACH2, DDX1, DLEC1, DMGDH, DYNLRB1, EEF2, EEF2K, ELL, ERG, FAF1, FAM114A2, FAM151B, FAM168A, FLT3LG, FRYL, FUS, GARRE1, GFOD1, HNRNPH2, HPS5, IDH3B, ITCH, KDM4B, KIAA1217, KIFC3, LMF1, LMNA, LONP2, LRRC8D, MED13, MICU1, MTHFD1, NRDC, NSUN3, PAPOLA, PARP1, PARPBP, PCBD2, PDE4DIP, PDP2, PGAP3, PGPEP1, PLA2G1B, PMEPA1, PPL, PPME1, RAD23A, RB1, RDH10, RECK, RGPD2, ROCK1, RPL12, RPL13A, RPL19, RPL31, RPL5, RPS11, RPS20, SCAMP2, SDHC, SEC14L1, SHANK2, SLC12A7, SLC17A1, SLC37A1, SMG5, STK3, TFE3, TLX3, TMEM8B, TNS3, TPT1, TTLL3, TUT4, TYW1, UBE2R2, UBXN8, USP15, USP43, VPS8, WASF2, WDR62, XKR3, YTHDF2, ZNF423
Column: pcbi.1001138.s012.txt--gene2

Genes (106): AAMDC, ABCG1, ABL1, ACTG1, ADGRL2, AKAP6, AKAP7, ALK, ALX3, AMPD3, ANKHD1, APBB2, APOO, ARSB, B2M, B4GALT5, BCAS3, CAMK2G, CAPNS1, CLIP2, CLMN, CMKLR1, CNGB1, CPEB1, CRIP3, CTSB, CYB5D2, EIF4G3, EPCAM, EPHB1, ERBB2, ERBB3, ESPN, FAM90A1, FARSA, FBXO25, FCMR, FLNB, GAPDH, GCN1, GNA12, GTF2I, HFM1, HGSNAT, HIP1R, HNF1A, IL16, ITCH, ITM2B, KANSL1, KCTD2, KIAA0825, LAMC3, LETM1, MIXL1, MRPL48, MT1X, MTHFD1L, MUC5B, MYBPC1, NECTIN2, NIPAL2, NNT, NUMB, NUP214, PCBD2, PCP4L1, PIK3C2A, PIK3C2B, PKD1L1, PRR12, PSMD3, RAB6A, RALY, RANBP17, RBBP4, RBKS, RGPD2, RPN2, RPS24, RREB1, S100PBP, SBF1, SH2D1A, SKIDA1, SLC30A9, SLC38A10, SLC44A4, SMARCB1, SMC6, SPAG16, SSUH2, SYPL1, SYTL1, TK2, TLN1, TMEM63A, TMPRSS2, TNS3, UBR4, UMOD, UQCRC1, USP53, WDR72, YEATS2, ZNF365
Column: pcbi.1001138.s012.txt--gene_name1

Genes (106): ACTB, AFF4, AKR1B1, ALDH6A1, ANKFY1, ARHGAP15, ARHGEF12, ATP11B, BAG6, BCR, BET1L, BSG, CAMK2G, CASC3, CCT3, CD55, CENPF, CMKLR1, CRADD, CTNNA2, CYSTM1, DACH2, DDX1, DLEC1, DMGDH, DYNLRB1, EEF2, EEF2K, ELL, ERG, FAF1, FAM114A2, FAM151B, FAM168A, FLT3LG, FRYL, FUS, GARRE1, GFOD1, HPS5, IDH3B, ITCH, KDM4B, KIAA1217, KIFC3, LMF1, LMNA, LONP2, LRRC8D, MED13, MICU1, MTHFD1, NRDC, NSUN3, PAPOLA, PARP1, PARPBP, PCBD2, PDE4DIP, PGAP3, PGPEP1, PLA2G1B, PMEPA1, POLR2J2, PPL, RAD23A, RB1, RDH10, RECK, RGPD2, ROCK1, RPL12, RPL13A, RPL19, RPL31, RPL36A, RPL5, RPS20, SCAMP2, SCO2, SDHC, SEC14L1, SHANK2, SLC12A7, SLC17A1, SLC37A1, SMG5, STK3, TFE3, TLX3, TMEM8B, TNS3, TPT1, TTLL3, TUT4, TYW1, UBE2R2, UBXN8, USP15, USP43, VPS8, WASF2, WDR62, XKR3, YTHDF2, ZNF423
Column: pcbi.1001138.s012.txt--gene_name2

Genes (14): ALS2CL, BAG6, C6orf47, CMKLR1, CRADD, ERBB3, HNF1A, PPM1H, RBCK1, RREB1, SMTNL1, TFE3, TIMM10, TMIE
Column: pcbi.1001138.s011.txt--gene
Caption: fusion compared to other ovarian datasets (p-values 0.1, see Table S2, Table S6 and **Table S7**)  Sarcoma gene expression table.(0.00 MB TXT)  Click here for additional data file

Genes (71): ABCG1, AFF4, ANKFY1, APOO, ARHGAP15, ARSB, BCAS3, BET1L, CAMK2G, CLIP2, CMKLR1, CNGB1, CRADD, CYB5D2, DDX1, DLEC1, DMGDH, EIF4G3, ELL, EPCAM, ERBB2, ERBB3, FBXO25, FLNB, FRYL, GARRE1, GTF2I, HGSNAT, HNF1A, HPS5, KDM4B, KIFC3, LAMC3, LETM1, LMF1, LMNA, LRRC8D, MRPL48, MTHFD1, NECTIN2, NIPAL2, NRDC, PARPBP, PCP4L1, PGAP3, PKD1L1, PMEPA1, PRR12, RAB6A, RALY, RANBP17, ROCK1, RPN2, RREB1, SH2D1A, SLC37A1, SLC38A10, SMARCB1, STK3, TLX3, TUT4, TYW1, UBR4, UMOD, UQCRC1, USP15, USP43, VPS8, WASF2, WDR62, YTHDF2
Column: pcbi.1001138.s006.txt--genename
Caption: with at least one partner predicted as interrupted (p-values 0.05, see Table 2 and **Table S2**)  Table of predicted interrupted genes.(0.01 MB TXT)  Click here for additional data file

Genes (70): ABCG1, AFF4, ANKFY1, APOO, ARHGAP15, ARSB, BCAS3, BET1L, CAMK2G, CLIP2, CMKLR1, CNGB1, CRADD, CYB5D2, DDX1, DLEC1, DMGDH, EIF4G3, ELL, EPCAM, ERBB2, ERBB3, FBXO25, FLNB, FRYL, GARRE1, HGSNAT, HNF1A, HPS5, KDM4B, KIFC3, LAMC3, LETM1, LMF1, LMNA, LRRC8D, MRPL48, MTHFD1, NECTIN2, NIPAL2, NRDC, PARPBP, PGAP3, PKD1L1, PMEPA1, PPME1, PRR12, RAB6A, RALY, RANBP17, ROCK1, RPN2, RREB1, SH2D1A, SLC37A1, SLC38A10, SMARCB1, STK3, TLX3, TUT4, TYW1, UBR4, UMOD, UQCRC1, USP15, USP43, VPS8, WASF2, WDR62, YTHDF2
Column: pcbi.1001138.s006.txt--gene
Caption: with at least one partner predicted as interrupted (p-values 0.05, see Table 2 and **Table S2**)  Table of predicted interrupted genes.(0.01 MB TXT)  Click here for additional data file

Genes (713): ABCA8, ABCG1, ABCG8, ACLY, ACRV1, ACSM1, ACTA2, ADAM11, ADAM28, ADAMTS6, ADAP2, ADNP, AFF4, AFG3L2, AGAP9, AGBL5, AGK, AIG1, AIMP1, AK1, AKAP6, AKAP8L, AKIP1, ALDH1A3, ALG1, ALS2CL, AMPD3, AMZ2, ANKAR, ANKDD1A, ANKRD13A, ANKRD23, ANKRD28, ANKRD35, ANKRD39, AP3B1, AP3S2, AP4S1, APC2, APOO, AQP5, AQP6, ARFGEF1, ARFGEF3, ARHGAP27, ARHGAP30, ARHGAP32, ARHGAP42, ARHGEF28, ARHGEF5, ARL13A, ARL17A, ARLN, ARMC7, ARMCX4, ARSB, ASF1B, ASIC3, ASPH, ASS1, ASTN2, ATAD3C, ATF6B, ATG13, ATP5IF1, ATP5MG, ATP6V1B1, ATP7B, ATRX, ATXN7L3, AVIL, AZGP1, B2M, B4GALT1, B4GALT2, B9D1, BACH1, BAG2, BAX, BCAS3, BFSP2, BMS1, BOLA2, BOLA2B, BPIFB4, BSN, BST2, BTBD7, C10orf88, C18orf32, C19orf18, C1QTNF9B, C22orf31, C6orf47, C7, CA5A, CALB1, CAMK2G, CAPN12, CAPNS1, CARD10, CATSPERB, CBY1, CC2D1B, CCDC12, CCDC146, CCDC62, CCDC7, CCDC77, CCDC97, CCP110, CCZ1B, CD164, CD22, CD27, CD59, CDC42EP2, CEACAM19, CENPV, CERS5, CFAP46, CFAP70, CFAP91, CFI, CFL1, CHCHD7, CHD3, CHURC1-FNTB, CIMAP2, CKMT2, CLDN10, CLIP2, CLN6, CLNS1A, CLOCK, CLPS, CLU, CMKLR1, CNFN, CNGA1, CNGB1, COG8, COL26A1, COL4A2, COLQ, COMMD6, COPS3, CORO7-PAM16, CPM, CRACD, CRIP2, CSAD, CSGALNACT1, CSMD1, CSNK1D, CSPP1, CTBP1, CTBS, CTCFL, CTSD, CYB561A3, CYB5D2, CYBC1, CYP2C18, CYP2C19, CYP2C9, DAP3, DAPL1, DAZAP2, DBT, DCAF15, DCAF6, DCDC2, DCPS, DDX46, DDX56, DEXI, DHX32, DIAPH1, DNAJA1, DNAJB4, DNAJC2, DNAJC3, DNAJC5, DNM3, DOCK8, DPYSL2, DRAM1, DRC2, DRC4, DSCAML1, DSG2, DTX2, DYNC2H1, E2F5, ECH1, EDF1, EEF1A1, EIF2A, EIF2B1, EIF3CL, EIF3H, EIF4B, EIF4G3, ELF1, ELF3, ELK4, ELL, ELOVL2, EMG1, ENTPD5, ENTPD7, EPCAM, EPHX1, ERBB2, ERBB3, ERC1, ERGIC1, ERGIC3, ESAM, FABP2, FAM193B, FAM222B, FAM53B, FAM86B1, FAM86B2, FAM90A1, FANK1, FAS, FBXL20, FBXL3, FBXO25, FBXW2, FBXW8, FCGR2A, FCHSD2, FCRL6, FGF17, FHOD3, FIGN, FLNB, FNDC4, FOXRED2, FRG1, FRMD8, FRMPD2, FUBP1, GABRP, GASK1B, GGTLC2, GKAP1, GLB1L3, GMDS, GNG5, GOLGA6A, GP1BA, GPAT4, GPLD1, GPR135, GPRC5A, GPX2, GPX7, GRB2, GRB7, GSR, GTF2A2, GTF2H2, GTF2IRD2, GTPBP2, GUCA1B, H2BC18, H2BC21, HACL1, HAPLN3, HCAR1, HDGFL3, HDLBP, HESX1, HEXA, HGSNAT, HIP1R, HLA-C, HLA-DMA, HLA-DRB5, HNF1A, HNF4A, HNRNPA3, HNRNPC, HNRNPH1, HNRNPUL2, HOMER2, HOXA1, HOXB2, HOXB3, HOXB4, HOXB6, HOXB8, HOXC10, HPS3, HSP90B1, ID2, IDH2, IFNAR2, IFT56, IGF1R, IL17RB, ILF2, IMPDH2, INSR, IQCH, IQGAP1, ITCH, ITGB2, JMJD1C, JPT2, KANSL1, KATNAL2, KCNK12, KCNK9, KCTD6, KIAA1328, KIF23, KIF27, KIFC3, KLHDC4, KLHL20, KLHL25, KLHL35, KLK15, KLK7, KMT2C, KPNA2, KRT18, KYAT1, LAMA5, LAMC1, LAMC3, LAMTOR2, LETM1, LGALS9B, LHFPL5, LMAN2, LMBR1, LMBRD2, LMOD1, LRRC37A, LRRC37A3, LRRC41, LRRC61, LY6G5C, LYG1, MACROD2, MAFF, MAG, MAMLD1, MAP6D1, MAPK7, MARCHF9, MAVS, MAX, MBD1, MBTD1, MCPH1, MDM2, MECOM, METTL16, METTL21A, MGST2, MIA2, MICU1, MIDEAS, MIPEP, MMP21, MNT, MRPL48, MRPL58, MRPS5, MTFR1, MTG1, MTHFD1, MTO1, MUC16, MUC20, MYBPC1, MYL12A, MYLK, MYO18B, MYO6, MYOZ1, NAA35, NADSYN1, NAGS, NANS, NAT10, NBEA, NBPF3, NCOA3, NCR1, NDUFA9, NDUFC2, NECTIN2, NEDD1, NEK5, NEMF, NEMP2, NFIX, NIPAL2, NLRP12, NMNAT2, NOB1, NOL3, NOP2, NOS1AP, NOSTRIN, NOTUM, NPFFR1, NPIPB6, NPIPB9, NSUN4, NT5DC1, NTAQ1, NTN1, NUDT8, NUMB, NUMBL, NUTM2G, OAF, OBSL1, OCLN, ODAD1, ODAD4, ODC1, OFD1, OGFOD1, OSER1, OTOP1, OTULIN, OXR1, PABPN1, PAK1IP1, PALLD, PANX1, PAPOLA, PARP8, PATJ, PBX3, PCBD2, PCBP2, PCCA, PCMT1, PCMTD2, PDE4DIP, PDE5A, PDE7A, PDGFRB, PDPR, PELI3, PES1, PEX1, PEX19, PEX6, PFKFB4, PFN1, PGAP3, PHACTR4, PHPT1, PIGL, PIKFYVE, PKD1, PKD1L1, PLA2G12A, PLAUR, PLCB4, PLEKHJ1, PLLP, PMM2, POLA1, POLE4, POLR2J, PPARGC1A, PPP1R14B, PPT2, PRH2, PRIM2, PRKAR1A, PRODH, PRR12, PRR15, PRR4, PSMD7, PSMG4, PSPC1, PYY, R3HDM2, RAB4B, RAB6A, RABGGTA, RALY, RAMAC, RANBP17, RANBP9, RAPGEF3, RAPGEFL1, RASA4, RASL12, RBCK1, RBFOX2, RBKS, RBM33, RBM4B, RBP5, RGL4, RGPD5, RHOA, RIC3, RIMBP2, RIMKLB, RMND5A, RNF185, RNF2, RNF213, RNF214, RNLS, RNPEP, ROMO1, RP2, RPL21, RPL28, RPL30, RPL38, RPN2, RPS14, RPS3, RPS6KA2, RPS6KA5, RREB1, RRM2, RSL1D1, S1PR5, SAA4, SAE1, SAV1, SBF1, SCAF11, SCFD2, SCNN1A, SEC16A, SEC31A, SEMA4D, SERPINF2, SH2D1A, SH3GLB2, SHPK, SHROOM2, SIN3A, SKIDA1, SLC12A7, SLC16A5, SLC17A3, SLC1A5, SLC25A22, SLC25A6, SLC29A1, SLC38A10, SLC39A1, SLC3A1, SLC4A5, SLC51A, SLC61A1, SLC6A8, SLC71A2, SLC7A5, SLC9A5, SLCO1B1, SMAD2, SMARCB1, SMC1B, SMG1, SMN1, SNAPC1, SND1, SNRPB, SP110, SPAG11B, SPART, SPG21, SPINT2, SRPRB, SSBP1, SSBP3, SSBP4, SSPN, SSUH2, ST13, ST6GALNAC6, STAC3, STK17A, STPG3, STRN3, STX7, SUMO4, SWT1, SYNJ1, SYTL1, SYTL3, TAGLN, TAOK1, TASP1, TAX1BP3, TBX19, TDRD6, TDRP, TENM2, TEX14, TEX19, TGIF2, THSD7B, TIMM10, TIMM23B, TIMM44, TIPIN, TM4SF19, TMEFF2, TMEM101, TMEM115, TMEM120A, TMEM14B, TMEM164, TMEM256, TMEM43, TMEM50A, TMEM50B, TMEM63A, TMOD2, TMPRSS4, TNFRSF1A, TOB1, TRAF3IP2, TRAF5, TRIM2, TRIM58, TRIM73, TRMT44, TRUB2, TSHZ2, TSPAN1, TXNL4A, UBE2D2, UBE2J2, UBR3, UBR4, UBTD1, UBXN8, UCKL1, UGCG, UGT2B11, ULK4, UMOD, UNC13B, UQCC6, UQCRC1, UQCRC2, USO1, USP34, USP39, USP45, VAMP5, VAMP8, VAX2, VCPIP1, VEZT, VPS8, WASHC3, WBP4, WDR54, WDR86, WDR91, WRNIP1, YAP1, YLPM1, YTHDF2, YY1, ZAR1, ZCCHC17, ZDHHC11, ZDHHC12, ZFAND1, ZFP91, ZIC1, ZNF274, ZNF283, ZNF320, ZNF367, ZNF385A, ZNF44, ZNF534, ZNF544, ZNF552, ZNF565, ZNF586, ZNF587, ZNF594, ZNF596, ZNF600, ZNF649, ZNF782, ZNF814, ZNF816, ZNF827, ZNF83, ZNG1E, ZSWIM3, ZSWIM5
Column: pcbi.1001138.s005.txt--gene1
Caption: model at 0.81. In total we predicted 2,540 gene fusions across all RNA-Seq datasets (**Table S1**)  Table of all gene fusion predictions.(1.97 MB TXT)  Click here for additional data file

Genes (728): ABCB10, ABCB8, ABCG5, ABHD14B, ABHD16A, ABLIM3, ABTB2, ACAD8, ACLY, ACOT8, ACSM4, ACTR3B, ACTR3C, ACTR8, ADCY10, ADGRF4, ADGRL1, ADM2, AFF3, AFF4, AGAP5, AGAP9, AIFM3, AK1, AKAP3, AKAP6, AKAP8, ALDH6A1, AMBRA1, AMPD3, AMY1B, ANAPC1, ANKDD1A, ANKFY1, ANKRD23, ANKRD39, ANKRD45, ANKS1B, ANO7, ANXA2R, ANXA7, AP5S1, APBB2, APOL1, APPL1, APTX, AQP2, AQP5, ARF3, ARHGAP15, ARHGAP27, ARHGEF28, ARL17A, ARL2BP, ARLN, ARMC7, ARMCX1, ARX, ASL, ATAD2, ATG16L2, ATP5F1B, ATP6V0A2, ATP6V1B1, AVPR1B, B3GALT9, BABAM2, BAG6, BBS2, BCL2L2, BCL7B, BET1L, BFSP2, BHLHE41, BMS1, BOLA2, BOLA2B, BPTF, BRD2, BSCL2, C11orf91, C12orf76, C15orf40, C19orf25, C19orf33, C1QTNF9B, C5AR1, C5orf24, C6orf52, CAB39L, CACNA2D3, CADM4, CALB1, CALML4, CASC3, CASP6, CATSPERD, CBR4, CCDC127, CCDC146, CCR5, CCR7, CCZ1B, CD22, CDK4, CDR2L, CDX1, CELF4, CELF6, CENPV, CERK, CFAP298, CFAP45, CFAP53, CFI, CHD4, CHEK1, CHMP4C, CHRNE, CIAO1, CIITA, CIMIP2A, CLCN7, CLEC16A, CLIP1, CLN3, CLN5, CLPS, CLPSL1, CLPTM1, CLTRN, CMKLR1, CMTM7, CNGB1, CNNM3, COA1, COL10A1, COL4A1, COL6A3, COLQ, COQ6, COQ8B, COX15, CP, CPM, CRADD, CREB1, CRIP1, CRTC2, CSPP1, CTBS, CTNS, CTSB, CYB561D2, CYB5D1, CYP2C18, CYP2C19, CYP2F1, CYP4B1, CYREN, CYSLTR1, DAG1, DBF4B, DBNDD1, DCAF8, DCTN1, DDX1, DEFB103B, DENND2B, DGLUCY, DHCR24, DHCR7, DHRS1, DHX32, DLEC1, DMGDH, DMKN, DMTN, DNAJB4, DNAJC25, DNAJC3, DNAJC5, DNER, DOT1L, DRICH1, DTX2, DYNLRB1, DYNLT1, DYNLT2B, DZIP1, EDF1, EDRF1, EEF1A1, EEF1AKMT2, EEF2KMT, EIF3C, ELF1, ELF3, ELL, EMC1, EMP3, EMSY, EPHX2, EPN2, ERBB2, ERC1, ERGIC3, ESRRB, EVA1C, EXD3, FAAH, FABP3, FAM168A, FAM20A, FAM90A1, FANK1, FAS, FBXO25, FCGR1A, FKRP, FLNB, FLT3LG, FRAS1, FRG1, FRYL, FUBP1, G3BP2, GABBR2, GABRP, GAL3ST1, GARRE1, GASK1A, GATAD1, GCKR, GCNT3, GEMIN8, GFPT1, GGACT, GJC3, GKAP1, GLDC, GLE1, GLYR1, GMPR, GNAL, GNG5B, GOLM1, GPAT4, GPD1, GPLD1, GPR132, GPR143, GRIN2A, GRK3, GRK7, GSR, GUSB, GYPE, H1-3, HACD2, HACL1, HECTD1, HEPHL1, HIC2, HID1, HIP1R, HLA-A, HLA-DRB1, HLA-E, HNRNPA3, HNRNPL, HOXA2, HOXB3, HOXB5, HOXB6, HOXB9, HOXC4, HPS5, HSD17B12, HSF4, HSP90AB1, HSPA6, HTT, IFI6, IFNGR2, IGF2R, IGSF3, IL34, IL3RA, INTS1, INTS6, ITCH, ITGA5, ITGB2, KANSL1, KDM4A, KDM4B, KDM5A, KIF1C, KIF27, KIFC3, KLHDC2, KLHDC4, KLHL2, KLHL35, KLK3, KLK8, KREMEN1, KRT18, KRT7, KRT8, KRT81, KSR1, L3HYPDH, LAMC2, LCOR, LIMK2, LIMS1, LIPE, LMF1, LMNA, LPCAT3, LPXN, LRP11, LRRC41, LRRC69, LRRC8D, LRRK1, LRRTM4, LTBR, MAD1L1, MAG, MAK, MAML3, MAN2C1, MAP2K1, MAPK8IP3, MATN2, MDGA2, MDM2, MEA1, MED15, MED18, MED4, MFAP5, MFGE8, MFNG, MFSD6, MIA2, MID1, MIPEP, MKNK2, MLLT10, MMACHC, MND1, MRE11, MROH2B, MRPL37, MRPS10, MRPS18A, MRS2, MSANTD2, MSH2, MSMO1, MTA3, MTFR1, MTHFD1, MTHFD1L, MUC20, MUS81, MVB12A, MXD3, MYADML2, MYLK4, MYOM1, NAA38, NACC1, NADSYN1, NBEA, NBEAL2, NCF2, NCR1, NDUFC2, NDUFS2, NEK3, NEK5, NIPAL1, NKD2, NLGN2, NPEPPS, NPIPB13, NPIPB15, NPIPB4, NPR1, NQO1, NQO2, NRDC, NSA2, NSF, NSMCE1, NTS, NUB1, NUCB1, NUP188, NUP210, NUTM2G, OPTN, OR2A4, OR2T8, OR5AU1, OR7D4, OSMR, OTULIN, PAPOLA, PAPPA, PAQR5, PARL, PARPBP, PCBD2, PCDH11X, PCDHGA2, PCSK7, PCYT1A, PDCD6IP, PDE4A, PDE7A, PDLIM7, PDPR, PDXDC1, PEMT, PGAP3, PGPEP1, PHF21A, PHPT1, PIAS2, PIAS3, PIDD1, PIGL, PIK3AP1, PITPNM1, PIWIL1, PLA2G12A, PLCB3, PLEKHA7, PLEKHG4, PLXDC1, PMEPA1, PMPCB, PNCK, PNISR, PODNL1, POFUT2, POLA2, POLH, POMGNT1, PPA1, PPAT, PPIL6, PPL, PPM1B, PPM1H, PPM1L, PPME1, PPP1R13B, PPP1R3F, PPP4R2, PPT2, PROX2, PRR13, PRR4, PSMD7, PSME4, PSMG3, PSTK, PTGES2, PTH2R, PTMA, PTPN9, PYY, QRICH1, R3HDM2, R3HDML, RAB23, RAB5IF, RAB6B, RAB9A, RAD52, RAMAC, RANBP10, RANBP17, RAPGEF5, RARG, RASA4, RASA4B, RBFA, RBIS, RBM4, RDH10, REEP3, RERE, REV3L, RGL4, RGPD2, RGPD5, RHOA, RIBC2, RNASET2, RNF112, RNF135, RNF167, RNF187, RNF32, RNFT2, RNPEP, ROCK1, ROMO1, RPL26L1, RPL27, RPS16, RPS3, RREB1, RSPO1, RSRP1, RYR2, SAA2, SCAF8, SCARB2, SCIMP, SCN4B, SCNN1A, SCNN1D, SDC2, SDHA, SDHC, SDR42E1, SELENOI, SELENOT, SEMA3B, SEMA4D, SENP6, SERF1B, SESN2, SFT2D2, SGSM2, SGSM3, SH2D4A, SHANK2, SHFL, SHISAL2A, SIDT2, SKP2, SLA2, SLAMF8, SLC13A3, SLC16A3, SLC16A5, SLC17A1, SLC22A23, SLC25A27, SLC25A29, SLC25A42, SLC25A45, SLC35A1, SLC37A1, SLC48A1, SLC51B, SLC60A1, SLC6A16, SLC71A2, SLC9A9, SLC9C1, SLCO1A2, SLX1A, SMAGP, SMC1B, SMG1, SMG6, SMTNL1, SMURF2, SOHLH2, SPC25, SPG21, SPOUT1, SREBF2, SRSF7, ST3GAL4, ST6GALNAC6, STAC3, STAMBPL1, STK11IP, STK3, STX7, STYXL1, SUPT7L, SWI5, SYCP2L, SYNPO2L, SYTL1, TAX1BP3, TBCK, TC2N, TCF20, TDG, TENM1, TENM3, TEX11, TFE3, TGFB1, TGOLN2, THAP5, TIMM23B, TKFC, TLX3, TM2D1, TM6SF1, TMC5, TMC6, TMED4, TMEM101, TMEM144, TMEM150A, TMEM165, TMEM184B, TMIE, TMOD3, TNS2, TNS3, TNXB, TOMM22, TPD52L2, TPGS2, TPM1, TPMT, TRAF4, TRIM29, TRMT2B, TRPV1, TSFM, TSPAN15, TTYH2, TUB, TUBB6, TUT4, TVP23A, TXN2, TXNDC9, TYW1, UBE2D2, UBE2S, UBE4A, UBTF, UBXN8, UCHL3, UCN2, UGT2B17, UGT2B7, UNC13D, UQCC6, UQCRH, UROD, USH2A, USP15, USP43, UTP14A, UTY, VAMP5, VAMP8, VAX2, VCL, VCPIP1, VPREB3, VPS4A, VPS8, VRK2, WARS1, WASF2, WBP4, WDR45B, WDR54, WDR62, WDR70, WDR81, WEE2, WWC1, XPO1, YTHDF2, ZBTB25, ZC3HAV1, ZCCHC9, ZDHHC11B, ZDHHC15, ZDHHC24, ZER1, ZFP41, ZFYVE9, ZIC4, ZMYM5, ZNF101, ZNF141, ZNF276, ZNF407, ZNF433, ZNF451, ZNF510, ZNF514, ZNF528, ZNF544, ZNF577, ZNF587, ZNF596, ZNF606, ZNF611, ZNF662, ZNF665, ZNF701, ZNF710, ZNF729, ZNF740, ZNF776, ZNF785, ZNF790, ZNF813, ZNF814, ZNF816, ZNF880, ZNG1B, ZNG1F, ZP3
Column: pcbi.1001138.s005.txt--gene2
Caption: model at 0.81. In total we predicted 2,540 gene fusions across all RNA-Seq datasets (**Table S1**)  Table of all gene fusion predictions.(1.97 MB TXT)  Click here for additional data file

Paper: PMC3098195 (part 1 of 2)
